Paper: PMC7547808
Gene lists read by software from the paper's tables and supplementary files (Rummagene). Names were converted to human gene symbols, whatever the organism studied; row order is not kept.

Column: ott-13-9901.nxml--Gene_Name
Caption: DMRs to be hypermethylated rather than hypomethylated in the CR-HCC tissues. Tables 2 and **3**  Top 30 Significant hypoMethylated DMRs in CR-HCC Tumor Tissues Compared with Adjacent Non-Tumor TissuesTIRAPTNNI2SYT8SHC3TFAP2ATFAP2A-AS1PHLDB1BAI2ERASPCSK1NALOX12P2AC027763.2CTTNSLC45A1
Genes (11): CTTN, PCSK1N, ADGRB2, SHC3, TNNI2, TIRAP, ERAS, SYT8, PHLDB1, TFAP2A, SLC45A1
